Paper: PMC10294529
Gene lists read by software from the paper's tables and supplementary files (Rummagene). Names were converted to human gene symbols, whatever the organism studied; row order is not kept.

Column: 12960_2023_839_MOESM1_ESM.docx-1-condition_code
Caption: time observation tracker focusing on several critical visits within the CHW program (Additional file **1**)  Additional file 1. CHW Data collection observation tool
Genes (11): F3, DIO2, F2, C4A, MAB21L3, C6, DIO3, C5, C2, FUT1, C3
